Paper: PMC7893124
Gene lists read by software from the paper's tables and supplementary files (Rummagene). Names were converted to human gene symbols, whatever the organism studied; row order is not kept.

Column: main.nxml--NTRK1
Caption: various tumor types, among which TPM3-NTRK1 and ETV6-NTRK3 are the two most common variants45. **Table 1**  Reported NTRK gene fusion partners and corresponding cancers–ETV6BTBD1NACC2PAN3AFAP1
Genes (11): ARHGEF2 CD74 COP1 LMNA PPL QKI RABGAP1L TP53 TPM3 TRIM24 VCL

Column: main.nxml--NTRK2
Caption: various tumor types, among which TPM3-NTRK1 and ETV6-NTRK3 are the two most common variants45. **Table 1**  Reported NTRK gene fusion partners and corresponding cancers–ETV6BTBD1NACC2PAN3AFAP1
Genes (5): AFAP1 BTBD1 ETV6 NACC2 PAN3
